Source: Rummagene, which extracts columns of genes from supplementary tables. Genes are given as human symbols even where the study used another organism, and not in the table's order.

Genes (31): LPGAT1, PIGY, FLCN, SMPD3, PNRC1, PIGW, FXN, ESR1, CYB5B, IFRD2, BIK, SDC1, TWIST1, UBE2C, THEM5, UQCR11, RNASE2, PLEKHA3, SLC25A51, NAAA, FABP6, CYP11B1, XBP1, LRP1, TMF1, CNR2, RPS6KA3, UQCRFS1, NUP133, LRPPRC, PHYKPL
Column: BLOODA_ADV-2025-016155-mmc2.xlsx-Supplemental_table_3-Unnamed_172

Genes (29): NENF, TYRO3, SUCLA2, UQCRB, CDC14B, MET, FMO1, CLEC12A, SESN1, THEM4, NAPEPLD, ZBTB20, NUP153, TNF, HS3ST1, COL1A1, PIPOX, CYP11B2, PIGZ, B3GAT3, ESR2, PLEKHA4, LPIN1, CYB5A, FABP7, SMPD4, HYAL3, PIGX, SNCA
Column: BLOODA_ADV-2025-016155-mmc2.xlsx-Supplemental_table_3-Unnamed_173

Genes (30): CPN1, FNTB, SESN2, FABP9, FREM1, UQCRC1, MCM8, PLEKHA5, PPP1R15B, HACL1, UBE3A, TNFRSF11A, SMPDL3A, ESRRA, F13A1, NDUFA8, UQCRH, PIK3C2A, CYP17A1, NKX2-1, KLF7, NUP155, LPIN2, ASPH, PIGY, PNMT, STOML2, FMO2, AGL, NDUFAB1
Column: BLOODA_ADV-2025-016155-mmc2.xlsx-Supplemental_table_3-Unnamed_174

Genes (30): UQCRHL, FASLG, PFKL, FMO5, UQCRC2, NR1H2, BECN1, PLEKHA6, SMPDL3B, SESN1, BAX, CPS1, ESRRB, TPBG, PPM1K, TNFSF11, SUCLA2, HDC, MORC2, NUP160, PTRH1, HMGA2, PIK3C2B, ACTA2, CYP19A1, SESN3, NDUFA7, LPIN3, UNC5B, PIGZ
Column: BLOODA_ADV-2025-016155-mmc2.xlsx-Supplemental_table_3-Unnamed_175

Genes (29): B3GAT1, UQCRFS1, PIK3C2G, PARVB, HDAC2, SETX, KLF6, CYP2J2, CYP1A1, WNT16, PLEKHA8, THRB, CPT1A, PRODH, NR1H3, FBXW7, NUP188, UQCRQ, DUT, SPHK1, CNKSR3, LPL, ESRRG, CACNB2, RPS23, SUCLG1, FOXK1, TREM2, PIK3C2A
Column: BLOODA_ADV-2025-016155-mmc2.xlsx-Supplemental_table_3-Unnamed_176

Genes (28): RIPK2, PIK3C2B, PROM1, TRIAP1, EPHX2, NDUFA6, ZFP36L1, ZNF205, FFAR2, CREB1, LYPLA2, NUP205, PIK3C3, SPAG4, FOXK2, VDAC3, SUCLG2, NR1H4, FAM107A, UQCRH, VPS54, NAGK, PRKAA1, SPHK2, PRODH2, SIRPA, PNPLA2, CYP1A2
Column: BLOODA_ADV-2025-016155-mmc2.xlsx-Supplemental_table_3-Unnamed_177

Genes (28): ACY3, DMWD, SURF1, SRC, NUP210, PIK3CA, CYP1B1, G3BP2, SIRT1, TSPO, G6PC1, CRHBP, SPNS2, PSAT1, NDUFA5, UQCRQ, PNPLA3, FGF19, MRPS34, MBOAT1, NUS1, CAV1, PIK3C2G, MIMS2, WDR93, MERTK, ADAM8, XPNPEP1
Column: BLOODA_ADV-2025-016155-mmc2.xlsx-Supplemental_table_3-Unnamed_178

Genes (27): SH2D1A, CRLS1, SPTLC1, NUP214, MBOAT2, OC90, PSMA1, TTC39B, CCNG2, FIS1, AQP10, HDAC6, ROBO4, EFHC2, PIK3CB, COXFA4, G6PD, PNPLA6, TAFAZZIN, CYP4F11, TP53I3, FBP1, SMPD3, CYP21A2, VDAC1, PIK3C3, SOD1
Column: BLOODA_ADV-2025-016155-mmc2.xlsx-Supplemental_table_3-Unnamed_179

Genes (26): CYP4F12, CRY1, MAPK9, PIK3CA, MBOAT7, FITM1, CXADR, PNPLA7, NUP35, CYP24A1, VSTM2A, RARRES2, PIK3CD, INHA, TCF7L2, TXNRD2, TEFM, GALK1, GALE, OCRL, EID3, SOD1, PSMA2, ARHGAP6, SPTLC2, FBXO32
Column: BLOODA_ADV-2025-016155-mmc2.xlsx-Supplemental_table_3-Unnamed_180

Genes (26): CEP95, PC, FITM2, YJEFN3, GOT2, FDX1, NDUFA3, GAPDH, CRY2, PNPLA8, NUP37, SLC30A3, AMACR, SPTLC3, PFKP, MECP2, CYP27A1, TMEM135, HK1, PSMA3, SOD2, MAPK8, PIK3CG, TNPO1, ORMDL1, PIK3CB
Column: BLOODA_ADV-2025-016155-mmc2.xlsx-Supplemental_table_3-Unnamed_181

Genes (25): NDUFA2, MAPK7, NR4A3, GNPDA1, ZC3H12A, MFSD2A, TNF, CRYAB, PIK3R1, PIK3CD, NUP42, SOD3, SPTSSA, ORMDL3, CYP27B1, FES, H1-1, FREM1, TRIB1, FTO, PTDSS1, OSBPL3, PSMA4, VIP, GAPDHS
Column: BLOODA_ADV-2025-016155-mmc2.xlsx-Supplemental_table_3-Unnamed_182

Genes (25): PIK3CG, PTDSS2, PTK2B, SPTSSB, FFAR2, ZDHHC8, NDUFA1, SKI, VCL, FURIN, BARX1, TRPV4, CYP2C19, TBXAS1, SCRIB, CSF1, TMEM45A, PIK3R2, PSMA5, OSBP, NUP43, SPHK1, GART, PSMC4, MGLL
Column: BLOODA_ADV-2025-016155-mmc2.xlsx-Supplemental_table_3-Unnamed_183

Genes (22): C1QTNF6, NDUFA12, CRYL1, EDARADD, CYP2C8, PIK3R1, CSF2, PTEN, FZD4, OSBPL10, SQSTM1, MAPK1, FFAR3, IMMT, PSMA6, CTH, PIK3R3, ST3GAL1, UCN, GPR183, GCDH, NUP50
Column: BLOODA_ADV-2025-016155-mmc2.xlsx-Supplemental_table_3-Unnamed_184

Genes (23): GAL, ACAA2, UQCC2, GCK, CDC42BPB, PIK3R4, ST3GAL2, CYP2C9, NUP54, FGF23, PIK3R2, ST13, OSBPL5, GALNT6, PSMA7, POLR3K, CDCA4, FYN, CSF2RB, SRC, NFE2L1, MYO1F, PTPMT1
Column: BLOODA_ADV-2025-016155-mmc2.xlsx-Supplemental_table_3-Unnamed_185

Genes (23): GCKR, CSF3, ST3GAL3, UQCC3, ABCD2, GALR1, PGRMC1, STAT1, BAK1, PIK3R6, PSMA8, DHODH, NUP58, PFKP, PTPN13, IFI44, BCAS2, ATP5MC2, HSH2D, OSBPL8, CYP2D6, FGFR2, PIK3R3
Column: BLOODA_ADV-2025-016155-mmc2.xlsx-Supplemental_table_3-Unnamed_186

Genes (23): STK10, FKBP4, MOGAT1, UQCR10, STAT6, SCRIB, MAPK3, GBA1, PSMB1, PIKFYVE, PKMYT1, RAB14, P3R3URF, CSN1S1, NUP62, ST3GAL4, ST3GAL6, SLC25A38, ACADVL, CYP2E1, GDA, PIK3R4, CDH7
Column: BLOODA_ADV-2025-016155-mmc2.xlsx-Supplemental_table_3-Unnamed_187

Genes (23): CYP2J2, GDF9, CAD, NUP85, MOGAT2, CST11, PAFAH1B1, BCKDK, UQCR11, PIK3R6, TALDO1, RAB4A, MLIP, STK24, FLT3, SPTLC1, TRPA1, PIP4K2A, PSMB10, ST3GAL5, LEPROT, ABCD3, GIMAP7
Column: BLOODA_ADV-2025-016155-mmc2.xlsx-Supplemental_table_3-Unnamed_188

Genes (23): UQCRB, PIP4K2B, MOGAT3, FOS, CYP2R1, CTDP1, ETFA, NUP88, ST3GAL6, CTNNB1, SLC25A37, TM2D3, RAB5A, GIT1, CLTA, GHRL, NQO2, PSMB11, PCSK9, STK25, PIKFYVE, TIAL1, TXNRD2
Column: BLOODA_ADV-2025-016155-mmc2.xlsx-Supplemental_table_3-Unnamed_189

Genes (23): GLTP, STK26, ST6GALNAC3, CTR9, MPST, NOS3, PC, PCYT1A, PIP4K2C, PSMB2, ZNF34, UQCRC1, ZFP91, NUP93, GLYAT, RUFY1, EGR1, ID4, ETFB, FOXA1, CYP2U1, PIP4K2A, MPPE1
Column: BLOODA_ADV-2025-016155-mmc2.xlsx-Supplemental_table_3-Unnamed_190

Genes (23): ACOXL, SACM1L, MANEA, ST6GALNAC4, TACR1, SLC5A6, PIP5K1A, UQCRC2, BAD, CTSG, PCYT1B, MTM1, UNG, DNAJB14, FOXH1, GLTPD2, GMPR, POLR3B, RNF115, CYP39A1, PSMB3, NUP98, PIP4K2B
Column: BLOODA_ADV-2025-016155-mmc2.xlsx-Supplemental_table_3-Unnamed_191

Genes (23): SBF1, ST6GALNAC5, BNIP3, P2RX7, PIP4K2C, CTSH, CPT2, CYP3A4, NUBPL, MAN2A2, GMPR2, PCYT2, SLC25A32, OGN, ALAS1, GM2A, FOXP1, MTMR1, PSMB4, CCNB1IP1, UQCRFS1, PIP5K1B, TNFAIP3
Column: BLOODA_ADV-2025-016155-mmc2.xlsx-Supplemental_table_3-Unnamed_192

Genes (22): YIF1B, FZD10, TOP2B, CX3CL1, CYP4V2, PIP5K1A, CFLAR, CYP46A1, SBF2, PDGFA, PSMB5, GLTP, PIP5K1C, SLC25A31, GRB10, ST6GALNAC6, PRR5, GOT2, DAB1, MTMR14, GMPS, OMD
Column: BLOODA_ADV-2025-016155-mmc2.xlsx-Supplemental_table_3-Unnamed_193

Genes (22): ST8SIA1, RPS28, TPM1, PLPP1, SELENOI, GNAI3, PAPSS1, PISD, PIP5K1B, PSMB6, ABCD1, PCNP, TMEM9, CX3CR1, PDGFB, FZD4, SOD2, UQCRH, CYP4A11, GPS2, MTMR2, SLC25A36
Column: BLOODA_ADV-2025-016155-mmc2.xlsx-Supplemental_table_3-Unnamed_194

Genes (23): PIP5K1C, ST8SIA2, PDGFRB, INSL3, CXCL1, MPC2, NET1, KLF4, MTMR3, GNMT, TRAP1, PITPNM1, APP, CYP4A22, PSMB7, RPLP2, PAPSS2, GRAMD1A, SNRK, UQCRHL, SLC44A1, FZD7, HIBCH
Column: BLOODA_ADV-2025-016155-mmc2.xlsx-Supplemental_table_3-Unnamed_195

Genes (22): GATA1, TXNDC5, GPAM, ST8SIA3, EEF2KMT, MTMR4, PC, CAMK1D, GRAMD1B, CXCL10, SOD3, PITPNM2, PISD, TP53INP1, UQCRQ, CYP4B1, GPX1, LGALS3, SLC44A2, PEMT, TREX1, PSMB8
Column: BLOODA_ADV-2025-016155-mmc2.xlsx-Supplemental_table_3-Unnamed_196

Genes (23): CYTL1, TRPA1, PDK4, PITPNM1, PGAP1, PITPNM3, FOSL2, VCP, CYP4F11, KLF2, SLU7, GRAMD1C, ST8SIA4, GPAT4, OIP5, MTMR6, PTGIS, PSMB9, SLC44A3, CXCL11, PCK1, GDAP1, MAN2A2
Column: BLOODA_ADV-2025-016155-mmc2.xlsx-Supplemental_table_3-Unnamed_197

Genes (22): PGAP2, PLA2G4A, PCBD1, KCNA2, GFER, CYP4F2, MAPK13, CXCL13, MTMR7, GPD1, TRPM2, NCKAP1, FBLN1, TNFSF10, PCK2, ST8SIA5, PSMC1, CRHBP, GPX4, SLC44A4, PITPNM2, GULP1
Column: BLOODA_ADV-2025-016155-mmc2.xlsx-Supplemental_table_3-Unnamed_198

Genes (22): PGAP3, GFI1, MMP21, GPD1L, PITPNM3, PFKFB1, SLCO3A1, PSMC2, ST8SIA6, CSRNP1, CYP4F22, TXN, PLA2G4B, HDLBP, PDK3, MCM4, PLA2G4C, SOD1, CXCL2, PKN3, MTMR9, SLC44A5
Column: BLOODA_ADV-2025-016155-mmc2.xlsx-Supplemental_table_3-Unnamed_199

Genes (22): TNFSF13B, PSMC3, SUMF1, PLA2G6, CYP4F3, MTTP, CARD19, PFKFB2, HEXA, GHRHR, PLA2G15, HPS1, GPI, FBLN5, CRYGD, CXCL3, CYP4A11, PDK1, TXNIP, STARD10, TPSAB1, PGAP4
Column: BLOODA_ADV-2025-016155-mmc2.xlsx-Supplemental_table_3-Unnamed_200

Genes (22): PDHX, MAP1LC3B, GTPBP1, MEIS1, CXCL5, NAAA, STARD7, TECR, CYP4F8, PLAAT3, TXNRD2, PSMC4, PGP, PINK1, SERPING1, PLA2G4C, GHSR, PFKFB3, NDUFA8, CDH26, HEXB, PLA2G4A
Column: BLOODA_ADV-2025-016155-mmc2.xlsx-Supplemental_table_3-Unnamed_201

Genes (22): TNFAIP2, UCP1, CYP51A1, CCS, HILPDA, PLA2G4C, RTN3, RNASET2, PLCG2, TEX2, PLA2G4A, PFKFB4, CXCL6, NAPEPLD, SYNJ1, GIT1, ADISSP, PGS1, PSMC5, CPT1A, GUCA1A, HOXA6
Column: BLOODA_ADV-2025-016155-mmc2.xlsx-Supplemental_table_3-Unnamed_202

Genes (21): SYNJ2, IKBKE, NKX2-3, PLA2G6, TNFRSF1A, SCAND1, S100Z, PFKL, UCP2, GJB2, IMP3, FBXO30, CXCL8, CYP7A1, PIEZO1, SCGB1A1, PHB2, GUCA1ANB-GUCA1A, TH, PSMC6, PLD1
Column: BLOODA_ADV-2025-016155-mmc2.xlsx-Supplemental_table_3-Unnamed_203

Genes (21): GUCA1B, ACSL1, PLD2, PFKM, CTNNA1, GJB3, PSMD1, PI4K2A, CYP7B1, ARAP2, PLCE1, TLCD3B, UCP3, ERCC6, IL1A, CYP2A7, ACP6, NR1H2, CXCL9, UBE2T, TAFAZZIN
Column: BLOODA_ADV-2025-016155-mmc2.xlsx-Supplemental_table_3-Unnamed_204

Genes (19): CYP8B1, MRPS18B, PI4K2B, PFKP, CYBA, HTR2C, TMEM86B, PLSCR1, PEX7, IL1B, PLCG2, GUCY1A1, NR1H3, SPIN1, EMID1, ZNF277, GNAI1, PSMD10, TM9SF2
Column: BLOODA_ADV-2025-016155-mmc2.xlsx-Supplemental_table_3-Unnamed_205

Genes (20): MRPS18A, PLD1, IL6, PLSCR3, PI4KA, PSMD11, GUCY1A2, GNB1, CFH, UGCG, PGAM1, NR1H4, TNFAIP8, KIT, CARD9, CYP2A6, CYBB, ACOT11, DBI, ZNF580
Column: BLOODA_ADV-2025-016155-mmc2.xlsx-Supplemental_table_3-Unnamed_206

Genes (19): STXBP6, INHBA, BCS1L, PBX1, TIPE1, DDHD1, PLD2, HOXC10, PPM1D, CYP1A1, PMVK, PSMD12, UGT8, PGAM2, OC90, GUCY1B1, GNG2, SLC25A17, PI4KB
Column: BLOODA_ADV-2025-016155-mmc2.xlsx-Supplemental_table_3-Unnamed_207

Genes (19): PSMD13, TIPE2, GUCY2C, PIGA, ACOX2, PGD, VAPA, IRS2, CYP1B1, PLIN5, GPBAR1, HBQ1, CPT1B, TSNARE1, DDHD2, OCRL, SOX8, PNPLA3, TRIM14
Column: BLOODA_ADV-2025-016155-mmc2.xlsx-Supplemental_table_3-Unnamed_208

Genes (19): PLSCR1, MRPS18C, PPARD, ITGAV, SSH3, PIGB, VPS54, TIPE3, PGK1, OSBPL10, NDUFS6, CNN2, PSMD14, GUCY2D, BRI3, DECR1, CYP24A1, GPER1, RFXANK
Column: BLOODA_ADV-2025-016155-mmc2.xlsx-Supplemental_table_3-Unnamed_209

Genes (18): PIGC, ACOX1, EMID1, PGK2, DECR2, PLSCR3, VAPA, CYP26A1, PTDSS1, GPLD1, ITGB3, GUCY2F, RTN3, TPTE, PSMD2, OSBPL5, ZPBP2, CYP27A1
Column: BLOODA_ADV-2025-016155-mmc2.xlsx-Supplemental_table_3-Unnamed_210

Genes (15): PTDSS2, PIGF, PGLS, GUK1, EHHADH, OSBPL8, KCNN4, TPTE2, AFG3L2, CYP26B1, DEGS1, GRAMD1A, PNPLA2, TENT5A, PSMD3
Column: BLOODA_ADV-2025-016155-mmc2.xlsx-Supplemental_table_3-Unnamed_211

Genes (14): KCNQ1, VAC14, CYP27B1, LAPTM4B, PTEN, POR, PNPLA3, PGM1, GRAMD1B, P3R3URF, PIGG, PSMD4, ACOX3, DEGS2
Column: BLOODA_ADV-2025-016155-mmc2.xlsx-Supplemental_table_3-Unnamed_212

Genes (14): KDM5B, GRAMD1C, PIGH, PTDSS1, PGM2, CYP7A1, DGAT1, CACYBP, PSMD5, H6PD, PAFAH1B1, PPA1, PTPMT1, ATP6V1B1
Column: BLOODA_ADV-2025-016155-mmc2.xlsx-Supplemental_table_3-Unnamed_213

Genes (14): PSMD6, PGM2L1, PIGK, PANK2, RAB38, PTDSS2, VDAC3, CYP7B1, DGAT2, GSK3A, PON3, CDC20, LAMTOR1, HAAO
Column: BLOODA_ADV-2025-016155-mmc2.xlsx-Supplemental_table_3-Unnamed_214

Genes (14): GSK3B, SACM1L, PSMD7, PGP, CYP8B1, PCK1, HACD1, TFAM, PIGL, DEPTOR, DGAT2L6, LBP, PTEN, PRKAA1
Column: BLOODA_ADV-2025-016155-mmc2.xlsx-Supplemental_table_3-Unnamed_215

Genes (13): VDAC2, PHKA1, DHCR24, PSMD8, GSTP1, PTPMT1, SAMD8, PIGM, HACD2, DAB2, HPGD, PCK2, LCAT
Column: BLOODA_ADV-2025-016155-mmc2.xlsx-Supplemental_table_3-Unnamed_216

Genes (13): HDAC4, DHCR7, PCSK9, PSMD9, PIGN, PON2, RAB38, DAB2IP, SELENOI, H2AZ1, SUCLG1, PHKA2, LDAF1
Column: BLOODA_ADV-2025-016155-mmc2.xlsx-Supplemental_table_3-Unnamed_217

Genes (13): HADHB, DHRS7B, SERAC1, PIGO, LDAH, DAG1, HIF1A, PHKB, PCYT1A, PON1, TP53, RGN, PSME1
Column: BLOODA_ADV-2025-016155-mmc2.xlsx-Supplemental_table_3-Unnamed_218

Genes (13): PCYT1B, DAXX, HINT1, SACM1L, PHKG1, DPEP1, LDLR, PIGP, PSME2, TYRP1, HAMP, SERINC1, GCDH
Column: BLOODA_ADV-2025-016155-mmc2.xlsx-Supplemental_table_3-Unnamed_219

Genes (13): MAOB, PSME3, HK1, SERINC4, PCYT2, PHKG2, DDIT4, HAND2, SCARB1, LDLRAP1, DPEP2, ETFDH, PIGQ
Column: BLOODA_ADV-2025-016155-mmc2.xlsx-Supplemental_table_3-Unnamed_220

Genes (13): PIGS, LEP, DPEP3, HAVCR2, LTC4S, SERINC5, MAOA, DDRGK1, SELENOI, PKLR, HK2, PSME4, PDGFA
Column: BLOODA_ADV-2025-016155-mmc2.xlsx-Supplemental_table_3-Unnamed_221

Genes (13): HK3, PDGFB, CYGB, PSMF1, SGMS1, PKM, DDX17, PIGT, EBP, HTATSF1, LHCGR, SH3YL1, HCK
Column: BLOODA_ADV-2025-016155-mmc2.xlsx-Supplemental_table_3-Unnamed_222

Genes (13): CYP27B1, PDGFRB, DDX5, POM121, HDAC1, PSPH, HKDC1, SIK1, SGMS2, INS, PIGU, ECHS1, LIMA1
Column: BLOODA_ADV-2025-016155-mmc2.xlsx-Supplemental_table_3-Unnamed_223

Genes (13): DGUOK, PSTK, PEMT, HMGCR, CNR1, PIGV, LIPC, SH3YL1, ECI1, HDAC2, POM121C, DDX54, SLA2
Column: BLOODA_ADV-2025-016155-mmc2.xlsx-Supplemental_table_3-Unnamed_224

Genes (13): SLA2, DEFA1, PGAP1, SLC27A1, HDAC6, PXMP2, PPP1R3C, HMGCS1, LIPG, PCK2, PIGW, UGT1A8, ECI2
Column: BLOODA_ADV-2025-016155-mmc2.xlsx-Supplemental_table_3-Unnamed_225

Genes (13): HMGCS2, DECR1, PGAP2, HES1, SLC30A5, PYCR1, EHHADH, LPA, PIGX, PPP2CA, SLC27A1, DEFA1B, ALOXE3
Column: BLOODA_ADV-2025-016155-mmc2.xlsx-Supplemental_table_3-Unnamed_226

Genes (13): PIGY, DEFA3, SURF1, LPCAT3, HEYL, PGAP3, PYCR2, SLC44A1, SLC30A5, MAPK3, HPCA, PPP2CB, ELOVL1
Column: BLOODA_ADV-2025-016155-mmc2.xlsx-Supplemental_table_3-Unnamed_227

Genes (13): PGAP4, HPRT1, PPP2R1A, SNCA, ELOVL2, LPL, PYCR3, PYCR1, SLC44A1, HMGB1, PIGZ, DEFA4, SLC44A2
Column: BLOODA_ADV-2025-016155-mmc2.xlsx-Supplemental_table_3-Unnamed_228

Genes (13): PPP2R1B, PGP, PIK3C2A, LRAT, QARS1, SLC44A2, HSD17B12, ELOVL3, HMGB2, MAPK14, DEFA5, ACADSB, SLC44A3
Column: BLOODA_ADV-2025-016155-mmc2.xlsx-Supplemental_table_3-Unnamed_229

Genes (13): HSD17B4, PPP2R5D, QDPR, DEFA6, SLC44A4, SLC44A3, PIK3C2B, HMGCS2, STAR, ELOVL4, PGS1, LRP1, GSTZ1
Column: BLOODA_ADV-2025-016155-mmc2.xlsx-Supplemental_table_3-Unnamed_230

Genes (13): PRELP, HNRNPD, SLC44A4, RARS1, LEP, HSPA1A, ADCK2, PHB2, LRP10, SLC44A5, PIK3C2G, DEFB104A, ELOVL5
Column: BLOODA_ADV-2025-016155-mmc2.xlsx-Supplemental_table_3-Unnamed_231

Genes (13): PI4K2A, MRPS17, ELOVL6, PIK3C3, RIDA, SLC44A5, DEFB104B, SMG1, HSPA1B, PRKACA, ALOX5AP, HNRNPU, LRP6
Column: BLOODA_ADV-2025-016155-mmc2.xlsx-Supplemental_table_3-Unnamed_232

Genes (12): SOCS1, PI4K2B, RPAIN, PRKACB, ELOVL7, PIK3CA, HOXA2, HSPA8, DEFB114, MAP2K6, RIMKLA, SMG1
Column: BLOODA_ADV-2025-016155-mmc2.xlsx-Supplemental_table_3-Unnamed_233

Genes (12): SOCS1, SOCS2, HSF1, PI4KA, RIMKLB, PRKACG, MFSD2A, PIK3CB, HTD2, CD40, DEFB118, ENPP6
Column: BLOODA_ADV-2025-016155-mmc2.xlsx-Supplemental_table_3-Unnamed_234

Genes (12): SOCS2, SOCS3, HTR2A, COX7B, ENPP7, RPL10, DGAT2, HSPA1A, PI4KB, PIK3CD, MFSD2B, PRPS1
Column: BLOODA_ADV-2025-016155-mmc2.xlsx-Supplemental_table_3-Unnamed_235

Genes (12): DHH, SOCS4, EP300, ICMT, MIF, PRPS1L1, PIGA, PIK3CG, HSPA1B, GFM1, SOCS3, RPL10A
Column: BLOODA_ADV-2025-016155-mmc2.xlsx-Supplemental_table_3-Unnamed_236

Genes (11): SOCS5, PIGB, HSPA8, SOCS4, EPHX2, IDH1, RPL10L, PIK3R1, MRPS15, DKK1, PRPS2
Column: BLOODA_ADV-2025-016155-mmc2.xlsx-Supplemental_table_3-Unnamed_237

Genes (11): HTRA2, IDH2, PIGC, PYGB, RPL11, SOCS6, PIK3R2, MRPS16, SOCS5, ESRRA, DNAAF2
Column: BLOODA_ADV-2025-016155-mmc2.xlsx-Supplemental_table_3-Unnamed_238

Genes (11): PIK3R3, RPL12, ID3, SOCS6, SOCS7, DNAAF4, ESYT1, IDH3B, MRPS14, PYGL, PIGF
Column: BLOODA_ADV-2025-016155-mmc2.xlsx-Supplemental_table_3-Unnamed_239

Genes (11): PIK3R4, MRPS11, RPL13, IGF1R, SOCS7, SREBF1, ESYT2, PIGG, PYGM, IDO1, DNAJA1
Column: BLOODA_ADV-2025-016155-mmc2.xlsx-Supplemental_table_3-Unnamed_240

Genes (11): PIGH, MRPS12, IDO2, RPL13A, SPHK2, IL10, DNMT3A, RAE1, ESYT3, SYNJ1, PIK3R6
Column: BLOODA_ADV-2025-016155-mmc2.xlsx-Supplemental_table_3-Unnamed_241

Genes (11): RANBP2, MRPS10, PIKFYVE, SPTLC1, IER3, PIGK, ETNK1, SYNJ2, RPL14, DSG1, IL12B
Column: BLOODA_ADV-2025-016155-mmc2.xlsx-Supplemental_table_3-Unnamed_242

Genes (11): RBKS, TAFAZZIN, SPTLC2, PIP4K2A, DUSP10, PIGL, ETNK2, RPL15, IL15, HCCS, IFNG
Column: BLOODA_ADV-2025-016155-mmc2.xlsx-Supplemental_table_3-Unnamed_243

Genes (11): RHCE, TAMM41, IGF1, ETNPPL, PIP4K2B, DYNAP, PIGM, RPL17, CROT, SRD5A3, IL18
Column: BLOODA_ADV-2025-016155-mmc2.xlsx-Supplemental_table_3-Unnamed_244

Genes (11): RPL18, IL4, SYNJ1, PIP4K2C, IL1A, E2F1, THRSP, PIGN, FA2H, RHD, TFB1M
Column: BLOODA_ADV-2025-016155-mmc2.xlsx-Supplemental_table_3-Unnamed_245

Genes (11): IMPDH1, RPE, RPL18A, IL1B, COX7C, TMEM150A, EDN1, FAAH, PIGO, PIP4P1, SYNJ2
Column: BLOODA_ADV-2025-016155-mmc2.xlsx-Supplemental_table_3-Unnamed_246

Genes (11): FAAH2, RPEL1, TPTE2, EDNRB, TAFAZZIN, ACADL, PIP4P2, IMPDH2, PIGP, IL38, RPL19
Column: BLOODA_ADV-2025-016155-mmc2.xlsx-Supplemental_table_3-Unnamed_247

Genes (11): RPIA, PIGQ, INS, TAMM41, RPL21, TTC7A, EFNA5, PIP5K1A, NNT, IL24, FABP1
Column: BLOODA_ADV-2025-016155-mmc2.xlsx-Supplemental_table_3-Unnamed_248

Genes (11): C1QBP, EFNB2, TMEM150A, FABP12, IL36A, RPL22, INSR, TTC7B, PIGS, RPS27A, PIP5K1B
Column: BLOODA_ADV-2025-016155-mmc2.xlsx-Supplemental_table_3-Unnamed_249

Genes (11): EGFR, SDC1, FABP2, TMEM38B, UVRAG, RPL22L1, DLAT, ITPA, PIGT, IL36B, PIP5K1C
Column: BLOODA_ADV-2025-016155-mmc2.xlsx-Supplemental_table_3-Unnamed_250

Genes (11): TPTE2, EGLN2, VAC14, FABP3, PIGU, ACADM, PISD, IL36G, SDC2, RPL23, JMJD8
Column: BLOODA_ADV-2025-016155-mmc2.xlsx-Supplemental_table_3-Unnamed_251

Genes (10): IL36RN, SDC3, ACADS, RPL23A, PIGV, PITPNM1, TTC7A, KCNAB2, FABP4, EIF4E
Column: BLOODA_ADV-2025-016155-mmc2.xlsx-Supplemental_table_3-Unnamed_252

Genes (10): ACAD8, ELANE, RPL24, IL37, SDC4, KDM1A, PITPNM2, TTC7B, FABP5, PIGW
Column: BLOODA_ADV-2025-016155-mmc2.xlsx-Supplemental_table_3-Unnamed_253

Genes (10): RPL26, FABP6, KMO, SEC13, IL6, COX8A, ELK1, UVRAG, PIGX, PITPNM3
Column: BLOODA_ADV-2025-016155-mmc2.xlsx-Supplemental_table_3-Unnamed_254

Genes (10): PLA1A, SEH1L, KYNU, RPL26L1, PIGY, MRPS28, INHBA, FABP7, ENDOG, VAC14
Column: BLOODA_ADV-2025-016155-mmc2.xlsx-Supplemental_table_3-Unnamed_255

Genes (10): RPL27, INHBB, ATPAF2, ENG, SGSH, PIGZ, FABP9, LACC1, PLA2G10, VAPA
Column: BLOODA_ADV-2025-016155-mmc2.xlsx-Supplemental_table_3-Unnamed_256

Genes (9): INSIG1, PIK3C2A, FADS1, SHPK, ENO2, MRPS27, RPL27A, PLA2G12A, LDHA
Column: BLOODA_ADV-2025-016155-mmc2.xlsx-Supplemental_table_3-Unnamed_257

Genes (10): FADS2, SLC25A1, PLA2G12B, PIK3C2B, RPL28, MSR1, LDHB, EP300, MRPS22, INSIG2
Column: BLOODA_ADV-2025-016155-mmc2.xlsx-Supplemental_table_3-Unnamed_258

Genes (10): NME2, PIK3C2G, SLC25A10, FAM120B, LDHC, RPL29, IRAK1, PLA2G15, EPHA3, MTTP
Column: BLOODA_ADV-2025-016155-mmc2.xlsx-Supplemental_table_3-Unnamed_259

Genes (10): PLA2G1B, EPHB2, FAR1, IRAK2, SLC25A11, LRGUK, NAXE, PIK3C3, RPL3, MRPS2
Column: BLOODA_ADV-2025-016155-mmc2.xlsx-Supplemental_table_3-Unnamed_260

Genes (10): NFKB1, SLC25A12, FAR2, RPL30, NME4, IRF3, EPO, PIK3CA, LRRK2, PLA2G2A
Column: BLOODA_ADV-2025-016155-mmc2.xlsx-Supplemental_table_3-Unnamed_261

Genes (10): ERBIN, PLA2G2C, SLC25A13, MACROD1, PIK3CB, TFB2M, NFKBIA, IRF8, RPL31, FASN
Column: BLOODA_ADV-2025-016155-mmc2.xlsx-Supplemental_table_3-Unnamed_262

Genes (10): MRPS7, IRGM, SLC26A1, FDFT1, NKX3-1, PLA2G2D, RPL32, ERRFI1, PIK3CD, MACROD2
Column: BLOODA_ADV-2025-016155-mmc2.xlsx-Supplemental_table_3-Unnamed_263

Genes (10): RPL34, NMB, ESR1, IRS1, VAV1, MAGI3, PIK3CG, PLA2G2E, SLC26A2, FDPS
Column: BLOODA_ADV-2025-016155-mmc2.xlsx-Supplemental_table_3-Unnamed_264

Genes (10): MYCBP, ISL1, RPL35, ESR2, PIK3R1, MCCC2, SLC2A1, NME4, PLA2G2F, FDX1
Column: BLOODA_ADV-2025-016155-mmc2.xlsx-Supplemental_table_3-Unnamed_265

Genes (10): ITGA2, PLA2G3, FDX2, PIK3R2, RPL35A, TOMM40, NMUR2, ESRRA, SLC35B2, MCEE
Column: BLOODA_ADV-2025-016155-mmc2.xlsx-Supplemental_table_3-Unnamed_266

Genes (10): RPL36, ESRRB, NOS2, PLA2G4A, PIK3R3, FDXR, JAK2, SLC35B3, MRPS35, MDH1
Column: BLOODA_ADV-2025-016155-mmc2.xlsx-Supplemental_table_3-Unnamed_267

Genes (10): PIK3R4, KANK2, FHL2, RPL36A, NPC1, SLC35D2, PLA2G4B, MRPS33, MDH1B, ESRRG
Column: BLOODA_ADV-2025-016155-mmc2.xlsx-Supplemental_table_3-Unnamed_268

Genes (10): KAT5, FIG4, PIK3R6, RPL36AL, MDH2, MRPS34, SLC37A1, EZH2, PLA2G4C, NPC1L1
Column: BLOODA_ADV-2025-016155-mmc2.xlsx-Supplemental_table_3-Unnamed_269

Genes (10): KCNK4, ME1, NPC2, RPL37, PLA2G4D, F2R, SLC37A2, PIKFYVE, FITM1, MRPS31
Column: BLOODA_ADV-2025-016155-mmc2.xlsx-Supplemental_table_3-Unnamed_270

Genes (10): FITM2, NR0B2, KCNMB1, MRPS30, SLC37A4, RPL37A, ME2, PLA2G4E, F7, PIP4K2A
Column: BLOODA_ADV-2025-016155-mmc2.xlsx-Supplemental_table_3-Unnamed_271

Genes (10): FAM107A, G0S2, PIP4K2B, RPL38, NR1H2, PLA2G4F, MFN1, SLC9A1, COX5B, KDM1A
Column: BLOODA_ADV-2025-016155-mmc2.xlsx-Supplemental_table_3-Unnamed_272

Genes (9): MIMS2, PIP4K2C, SORD, NR1H3, GALC, RPL39, COX5A, PLA2G5, KDM3A
Column: BLOODA_ADV-2025-016155-mmc2.xlsx-Supplemental_table_3-Unnamed_273

Genes (10): PLA2G6, PIP4P1, NRIP1, MLST8, CYP7A1, RPL39L, FASLG, KDM4C, ST3GAL1, GBA1
Column: BLOODA_ADV-2025-016155-mmc2.xlsx-Supplemental_table_3-Unnamed_274

Genes (10): MLXIPL, PIP4P2, KDM5D, FBP1, ST3GAL2, NT5M, RPL3L, GBA2, PLA2G7, NTSR1
Column: BLOODA_ADV-2025-016155-mmc2.xlsx-Supplemental_table_3-Unnamed_275

Genes (10): PLAA, RPL4, MLYCD, KIF18A, FBXO3, MAP3K1, NUS1, ST3GAL3, PIP5K1A, GC
Column: BLOODA_ADV-2025-016155-mmc2.xlsx-Supplemental_table_3-Unnamed_276

Genes (10): GDE1, KLF9, MTX1, PLAAT1, OC90, FBXO32, RPL41, ST3GAL4, PIP5K1B, MMUT
Column: BLOODA_ADV-2025-016155-mmc2.xlsx-Supplemental_table_3-Unnamed_277

Genes (10): ST3GAL6, GDPD1, MPP1, OSBP, MTX2, PIP5K1C, PLAAT2, FDX1, KLRC4-KLRK1, RPL5
Column: BLOODA_ADV-2025-016155-mmc2.xlsx-Supplemental_table_3-Unnamed_278

Genes (10): COX6C, PLAAT3, RPL6, KLRK1, FER, ST6GALNAC6, MT-ATP6, GDPD3, OSBP2, PISD
Column: BLOODA_ADV-2025-016155-mmc2.xlsx-Supplemental_table_3-Unnamed_279

Genes (10): STAB2, PLAAT4, RPL7, MT-ATP8, GCK, PITPNM1, OSBPL10, KMO, FES, GDPD5
Column: BLOODA_ADV-2025-016155-mmc2.xlsx-Supplemental_table_3-Unnamed_280

Genes (10): FFAR1, KMT2D, PITPNM2, PLAAT5, GGPS1, ALDH4A1, TALDO1, RPL7A, MT-CO2, OSBPL11
Column: BLOODA_ADV-2025-016155-mmc2.xlsx-Supplemental_table_3-Unnamed_281

Genes (10): MT-ND1, OSBPL1A, RPL8, LACRT, PITPNM3, TKFC, GGT1, PLB1, FFAR2, NDUFAB1
Column: BLOODA_ADV-2025-016155-mmc2.xlsx-Supplemental_table_3-Unnamed_282

Genes (10): FFAR3, OSBPL2, GGT5, PLBD1, TCAP, PLA1A, LANCL2, TKT, MT-ND2, RPL9
Column: BLOODA_ADV-2025-016155-mmc2.xlsx-Supplemental_table_3-Unnamed_283

Genes (10): PLA2G10, GK, MT-ND3, OTC, PLBD2, RPLP0, TPI1, OSBPL3, FGF10, LATS1
Column: BLOODA_ADV-2025-016155-mmc2.xlsx-Supplemental_table_3-Unnamed_284

Genes (10): GK2, OSBPL5, FGF23, RPLP1, LBH, PLA2G15, ACAA2, PLCB1, TPR, MT-ND4
Column: BLOODA_ADV-2025-016155-mmc2.xlsx-Supplemental_table_3-Unnamed_285

Genes (10): GK3, OSBPL6, LBP, FGFR2, MT-ND4L, PLA2G1B, UBA52, RPLP2, PLCB2, NDUFA10
Column: BLOODA_ADV-2025-016155-mmc2.xlsx-Supplemental_table_3-Unnamed_286

Genes (10): OSBPL7, LCOR, FGFR4, CPOX, GLA, MT-ND5, RPS10, PLCB3, PLA2G2A, UBB
Column: BLOODA_ADV-2025-016155-mmc2.xlsx-Supplemental_table_3-Unnamed_287

Genes (10): PLCD1, PLA2G2C, FIBIN, MT-ND6, NR3C1, LDLR, UBC, RPS11, GLB1, OSBPL8
Column: BLOODA_ADV-2025-016155-mmc2.xlsx-Supplemental_table_3-Unnamed_288

Genes (10): MTAP, UGP2, LDOC1, RPS12, GLB1L, PLA2G2D, COX6A1, PLCG1, OSBPL9, FKBP4
Column: BLOODA_ADV-2025-016155-mmc2.xlsx-Supplemental_table_3-Unnamed_289

Genes (9): PLCG2, MPO, GLIPR1, UST, OXT, PLA2G2E, FLT3, RPS13, LEP
Column: BLOODA_ADV-2025-016155-mmc2.xlsx-Supplemental_table_3-Unnamed_290

Genes (10): PLA2G2F, MTHFD1, P2RX4, COX6A2, RPS14, FMO1, LILRA2, VCAN, GLTP, PLCH2
Column: BLOODA_ADV-2025-016155-mmc2.xlsx-Supplemental_table_3-Unnamed_291

Genes (10): P2RX7, XYLB, PLD1, FOS, YARS2, PLA2G3, LILRB1, MTHFD2L, GM2A, RPS15
Column: BLOODA_ADV-2025-016155-mmc2.xlsx-Supplemental_table_3-Unnamed_292

Genes (10): LILRB2, PLD2, FOSB, RPS15A, PCSK9, GNPAT, XYLT1, TOMM20, PLA2G4A, MTOR
Column: BLOODA_ADV-2025-016155-mmc2.xlsx-Supplemental_table_3-Unnamed_293

Genes (10): MVD, FOSL1, RPS16, XYLT2, PCTP, PLA2G4B, TXN2, PLEK, LITAF, GPAM
Column: BLOODA_ADV-2025-016155-mmc2.xlsx-Supplemental_table_3-Unnamed_294

Genes (9): RPS17, PLPP1, TOMM22, GPAT2, FOXA1, PLA2G4C, PDZD8, LMO3, MVK
Column: BLOODA_ADV-2025-016155-mmc2.xlsx-Supplemental_table_3-Unnamed_295

Genes (9): GPAT3, FOXH1, LPAR1, RPS18, FPGS, PLPP2, PIP4K2A, MYH3, PLA2G4D
Column: BLOODA_ADV-2025-016155-mmc2.xlsx-Supplemental_table_3-Unnamed_296

Genes (9): FAM3A, GPAT4, PLPP3, RPS19, PLA2G4E, PISD, FOXO1, MYH4, LPL
Column: BLOODA_ADV-2025-016155-mmc2.xlsx-Supplemental_table_3-Unnamed_297

Genes (9): PLA2G4F, RPS2, LRP6, PLPP4, FOXO3, GPCPD1, MYH6, PITPNA, ACAA1
Column: BLOODA_ADV-2025-016155-mmc2.xlsx-Supplemental_table_3-Unnamed_298

Genes (9): LRP8, GPD1, RPS20, FOXP1, HADH, PLPP5, PLA2G5, PITPNB, MYH7
Column: BLOODA_ADV-2025-016155-mmc2.xlsx-Supplemental_table_3-Unnamed_299

Genes (9): PITPNC1, LTF, GPD1L, PLPP6, FOXP3, G6PD, MYH8, PLA2G6, RPS21
Column: BLOODA_ADV-2025-016155-mmc2.xlsx-Supplemental_table_3-Unnamed_300

Genes (9): LTK, PLPPR1, RPS23, PLA2G7, FZD10, PITPNM1, NADK, GPD2, SLC30A9
Column: BLOODA_ADV-2025-016155-mmc2.xlsx-Supplemental_table_3-Unnamed_301

Genes (9): RPS24, PLAAT1, LY86, TOMM34, PITPNM2, FZD4, PLPPR2, NADK2, GPS2
Column: BLOODA_ADV-2025-016155-mmc2.xlsx-Supplemental_table_3-Unnamed_302

Genes (9): NADSYN1, RPS25, PITPNM3, PLPPR3, PLAAT2, FZD7, GPX1, CYBB, LY96
Column: BLOODA_ADV-2025-016155-mmc2.xlsx-Supplemental_table_3-Unnamed_303

Genes (9): GPX2, LYN, GABRB1, SDHC, PLAAT3, PLA2G10, PLPPR4, RPS26, NAMPT
Column: BLOODA_ADV-2025-016155-mmc2.xlsx-Supplemental_table_3-Unnamed_304

Genes (9): NAPRT, CYBA, RPS27, PLAAT4, MALT1, GATA1, PLA2G12A, GPX4, PLPPR5
Column: BLOODA_ADV-2025-016155-mmc2.xlsx-Supplemental_table_3-Unnamed_305

Genes (9): GATA2, NAXD, GRHL1, PLA2G12B, PLSCR1, RPS27A, SDHD, MAP2K3, PLAAT5
Column: BLOODA_ADV-2025-016155-mmc2.xlsx-Supplemental_table_3-Unnamed_306

Genes (9): MAP2K7, GATA4, NCOR1, RPS27L, PLA2G1B, PLSCR3, PLB1, SDHA, GSTM4
Column: BLOODA_ADV-2025-016155-mmc2.xlsx-Supplemental_table_3-Unnamed_307

Genes (9): HACD1, RPS28, NDUFA1, MAP4K1, PMVK, PLA2G2A, GATA6, PLCB1, SDHB
Column: BLOODA_ADV-2025-016155-mmc2.xlsx-Supplemental_table_3-Unnamed_308

Genes (9): PLA2G2C, HACD2, COX6B1, RPS29, NDUFA10, PNLIPRP2, MAPK1, PLCB2, GBA1
Column: BLOODA_ADV-2025-016155-mmc2.xlsx-Supplemental_table_3-Unnamed_309

Genes (9): PNPLA3, MAPK14, TUFM, NDUFA11, GCH1, PLA2G2D, RPS3, HACD3, PLCB3
Column: BLOODA_ADV-2025-016155-mmc2.xlsx-Supplemental_table_3-Unnamed_310

Genes (9): HACD4, OXA1L, MAPK3, PNPLA6, PLCD1, GDAP1, NDUFA12, RPS3A, PLA2G2E
Column: BLOODA_ADV-2025-016155-mmc2.xlsx-Supplemental_table_3-Unnamed_311

Genes (9): NDUFA13, MAPK8, PRPF6, GDAP2, HACL1, PNPLA7, PLCE1, PLA2G2F, RPS4X
Column: BLOODA_ADV-2025-016155-mmc2.xlsx-Supplemental_table_3-Unnamed_312

Genes (9): PLCG1, GFER, RPS4Y1, PLA2G3, MED1, NDUFA2, HADH, PNPLA8, POLG2
Column: BLOODA_ADV-2025-016155-mmc2.xlsx-Supplemental_table_3-Unnamed_313

Genes (9): HADHA, GPD2, RPS4Y2, PLA2G4A, PON1, NDUFA3, PLCG2, GFI1, MEF2C
Column: BLOODA_ADV-2025-016155-mmc2.xlsx-Supplemental_table_3-Unnamed_314

Genes (9): MEIOSIN, PPARD, NDUFA5, RPS5, HADHB, PLA2G4C, PLCH2, RAF1, GH1
Column: BLOODA_ADV-2025-016155-mmc2.xlsx-Supplemental_table_3-Unnamed_315

Genes (9): NDUFA6, PLD1, METTL21C, PRDX6, PLA2G4F, DAP3, RPS6, GHR, HAO2
Column: BLOODA_ADV-2025-016155-mmc2.xlsx-Supplemental_table_3-Unnamed_316

Paper: PMC12874316 (part 6 of 7)
